Source: Rummagene, which extracts columns of genes from supplementary tables. Genes are given as human symbols even where the study used another organism, and not in the table's order.

Genes (47): ADORA3, ALG10B, ASCL2, BAHCC1, C1QL2, CDK2, CFAP184, CFAP300, COL7A1, DRD3, F12, FADS3, GJB2, HACD1, HSFY1, LOXHD1, LRP1B, MECR, MSANTD2, NALF2, NEURL1B, OR14C36, OR52B4, OR5M1, PDC, PEX12, PLG, PLPPR5, PRR5, PTPN13, PXT1, RAB9B, REST, RPTN, SCML1, SCTR, SNRNP40, SSTR1, TAS2R31, TRPC4, TTC24, UBE2D4, UGT2A1, VSTM2L, ZMYM1, ZNF430, ZNF787
Column: 13020_2019_275_MOESM1_ESM.xlsx-Table_S2-Table_S2_Detailed_DNB_members_at_LGDNs_tipping_point
Caption: including 73 with LGDHS, 73 LDSDS, 70 LKYDS, and 28 healthy volunteers (Additional file **1**)  Additional file 1: Table S1. Clinical characteristics of participants. Table S2. Detailed DNB members at tipping point. Table S3. Functional enrichment of GO biological processes and KEGG pathways for the identified DNB. Table S4. 322 DNB and DEG in DNB-DEG associated network. Table S5. Functional enrichment of GO biological processes and KEGG. Table S6. Functional enrichment of KEGG pathways for genes of each cluster

Genes (324): ACAD8, ACD, ACP1, ACTN1, ADAT2, ADORA3, AFAP1, AGPAT5, AHCY, AJUBA, ALDH18A1, ALDOA, ALDOC, AMBRA1, ANXA2, ANXA5, AP1S2, ARHGDIA, ARRB1, ASCL2, ATF1, ATF7, ATIC, ATP1A1, ATP2A3, ATP5F1B, BAHCC1, BEX2, BIRC5, BMP6, BRMS1, BRSK2, BTRC, BUB3, C1QL2, C1orf122, CALR, CAPRIN1, CAPZB, CCND2, CCNE1, CCT8, CDC25B, CDK2, CDK5R2, CDK6, CDKN1C, CEBPA, CELF1, CELF2, CELF4, CELF6, CFAP184, CHKA, CIDEB, CITED2, CKS2, CNBP, CNOT7, COL7A1, COPS5, COQ6, CRELD2, CSPG5, CUL7, CUX1, CYP2S1, DBN1, DDX25, DGCR2, DNAH1, DNAJC11, DNMT1, DOCK7, DPP10, DVL3, DYNC1H1, DYNLL1, E2F1, E2F4, E2F7, EEF1D, EFNB1, EFTUD2, EGR1, EIF4E2, EIF4H, ELAVL3, ELK1, ELL, EML2, ENO1, EP300, EPC2, EPN1, ERH, EVX1, EWSR1, EZH2, F12, FADS3, FAM47E, FAM78A, FBL, FES, FGF13, FLII, FOXD2, FOXO1, FOXQ1, FZR1, GANAB, GAPDH, GATA3, GATAD1, GJB2, GNAS, GOLGA2, GPR180, GRM4, GSN, GSTP1, H1-3, H2BC12, H3C3, HACD1, HADHA, HCFC1, HCN3, HDAC1, HDAC6, HDAC9, HES1, HIF1A, HMGA1, HNRNPF, HNRNPU, HOXA2, HSP90AB1, HSPA5, IKBKG, IL16, ILF2, IMP3, IQSEC2, IRF9, KAT2A, KDM5C, KIAA0930, KIAA1217, KLF12, LATS1, LATS2, LDB1, MAD2L1, MAFG, MAPKAPK3, MAPRE2, MCM2, MCM3, MCM4, MCM6, MCM7, MDH2, MED15, MIF, MNAT1, MRPS18B, MSN, MTHFR, MYD88, MYH9, NALF2, NFKB1, NFYC, NNT, NOB1, NOL4, NOP2, NPC1, NPRL2, NRIP1, NRXN1, NSD2, NUDT15, OFD1, ORM1, PA2G4, PARP1, PARP10, PCBP2, PCDHGB5, PCNA, PDE2A, PDE4D, PEX12, PGAP6, PGR, PHB1, PHB2, PHYHIPL, PI4KB, PJA1, PKM, PLPPR5, PMAIP1, POLR2A, POU2F2, POU3F1, PPIB, PPIL6, PPM1B, PPP1R14B, PPP2CA, PPP2R5D, PRMT1, PRP4K, PRPF6, PRPF8, PRRT2, PRXL2B, PSD, PSMC5, PSMD3, PSMD8, PSMG4, PTK2B, PTPN13, RAB11FIP1, RAC1, RBL1, RCOR1, REST, RFX1, RHOC, RIN1, RNF2, RORA, RPH3A, RPL35, RPL36, RPS15A, RPS3, RSU1, SARNP, SART1, SART3, SCAMP5, SCML1, SEC16A, SEC23A, SEPHS1, SF1, SF3B1, SF3B3, SH2D1A, SH3BGRL3, SHC4, SIGLEC10, SLC68A1, SMARCC2, SMC1A, SMC3, SNRNP200, SNRNP40, SNTB2, SNW1, SNX17, SOX11, SPTAN1, SPTBN1, SRA1, SRRM1, SRRM4, SSH2, SSTR1, STX16, STXBP5L, SUB1, SVIL, SWSAP1, SYNCRIP, TAGLN2, TAOK3, TAP1, TBL1X, TBP, TCEANC2, TFAP4, THAP11, TKT, TM4SF1, TMCC1, TMEM181, TPI1, TPM1, TPM2, TPM3, TPP1, TPRG1L, TRADD, TRIM35, TRIM62, UBE2D3, UBE2L3, UROD, USP7, VCP, VEGFB, VSTM2L, WDR1, WDR20, WDR74, YARS1, YWHAB, YY1, ZMYM1, ZNF276, ZNF292, ZNF326, ZNF671, ZNF787, ZNHIT3, ZRANB3
Column: 13020_2019_275_MOESM1_ESM.xlsx-Table_S4-Unnamed_1

Paper: PMC6873721
